Paper: PMC6382079
Source: Rummagene, which extracts columns of genes from supplementary tables. Genes are given as human symbols even where the study used another organism, and not in the table's order.

Column: v1.xml--Revised_systematic_name
Genes (10): RPL24, RPL26, RPL38, RPL41, RPL7, RPS15A, RPS25, RPS28, RPS29, RPSA
